Paper: PMC13673604
Gene lists read by software from the paper's tables and supplementary files (Rummagene). Names were converted to human gene symbols, whatever the organism studied; row order is not kept.

Column: 12964_2026_3106_MOESM6_ESM.xlsx-Sheet1-Table_S1_List_of_Primers_Used_for_RT-PCR_and_qRT-PCR
Genes (7): DLL1, HES1, DLL3, DLL4, GAPDH, JAG2, JAG1
